Paper: PMC4975456
Source: Rummagene, which extracts columns of genes from supplementary tables. Genes are given as human symbols even where the study used another organism, and not in the table's order.

Column: pgen.1006239.s007.xlsx-Sheet1-Unnamed_2
Caption: We described all predicted fusion genes, breakpoint regions, and expression levels in **S1 Table**  The list of selected fusion gene mutations identified from 180 study subjects.(XLSX)  Click here for additional data file
Genes (13): BRAF, CCDC6, ETV6, EZR, FGFR2, NCOA4, PAX8, PICALM, RNF213, SND1, SQSTM1, STRN, THADA

Column: pgen.1006239.s007.xlsx-Sheet1-Unnamed_7
Genes (12): ALK, BRAF, ERBB4, GLIS3, NFYA, NTRK1, NTRK3, PPARG, RET, SHTN1, SLC26A11, WARS1
